Paper: PMC13261362
Source: Rummagene, which extracts columns of genes from supplementary tables. Genes are given as human symbols even where the study used another organism, and not in the table's order.

Column: supplementary_table_3.xlsx-Supplementary_Table_3-Unnamed_4
Genes (2174): AACS, AAK1, ABCB10, ABCB9, ABCC11, ABCC5, ABCC9, ABCD4, ABCE1, ABCF2, ABHD4, ABL1, ABLIM3, ABR, ABTB1, ACAD10, ACADS, ACRBP, ACSL1, ACSL3, ACSL5, ACSM3, ACSS2, ACSS3, ACTR2, ACTR3, ACVR1B, ADAM9, ADAMTSL2, ADCY6, ADD1, ADGRA2, ADGRB2, ADGRG5, ADGRL3, ADISSP, ADRA2A, ADSL, AEN, AFAP1, AFF2, AFF3, AGAP9, AGER, AGMAT, AGO2, AGPAT2, AGPAT5, AGPS, AGR3, AHCTF1, AIMP2, AIRE, AK2, AK3, AK4, AKAP5, AKAP8L, AKR1C4, AKT1S1, AKTIP, ALDH1A2, ALDH3A2, ALDH5A1, ALDH6A1, ALDH7A1, ALDH8A1, ALOX12B, ALOXE3, ALPL, ALX4, AMBP, AMMECR1, AMPD3, ANAPC5, ANK1, ANKDD1A, ANKLE2, ANKRD13A, ANKRD17, ANKRD26, ANKRD35, ANKRD50, ANKRD52, ANKS1B, ANLN, ANO1, ANO6, ANO8, ANTXR1, ANXA9, AOC2, AOC3, AP1S1, APAF1, APBB1, APCDD1, APELA, APH1B, API5, APOBEC3F, APOE, APOH, APOL2, APPL1, APPL2, AQP3, AQR, ARF3, ARFGEF3, ARHGAP1, ARHGAP23, ARHGAP28, ARHGAP29, ARHGAP4, ARHGEF1, ARHGEF11, ARHGEF16, ARHGEF17, ARHGEF19, ARHGEF25, ARHGEF37, ARHGEF40, ARHGEF6, ARID2, ARID3A, ARK2C, ARL1, ARL11, ARL2, ARMCX2, ARMCX6, ARNT2, ARRB1, ASAH1, ASAP3, ASB8, ASCC3, ASCL2, ASGR1, ASIC1, ASIC3, ASTN1, ASTN2, ATAD1, ATAD2, ATF7IP, ATG2A, ATIC, ATMIN, ATN1, ATOSA, ATP11A, ATP1B3, ATP2A2, ATP2A3, ATP2B4, ATP5F1D, ATP5F1E, ATP5MC1, ATP5MC2, ATP5MC3, ATP5ME, ATP5MF, ATP5MJ, ATP5MK, ATP5PB, ATP5PF, ATP6V0A2, ATP6V0B, ATP6V1B2, ATXN1, ATXN7L3B, AZIN1, B3GNT2, B4GALNT4, B4GALT6, BAIAP2, BAIAP2L2, BAMBI, BAZ2A, BBC3, BCAM, BCAP29, BCAS1, BCHE, BCL3, BCL7A, BDP1, BEGAIN, BEND4, BEND5, BFAR, BFSP1, BHLHE40, BICD2, BID, BLOC1S1, BLTP2, BMP1, BMPR1B, BNIP3, BOLA3, BPIFB2, BPNT2, BRAP, BRD1, BRF2, BRINP2, BRPF3, BST1, BTN3A1, C12orf43, C12orf56, C12orf76, C17orf107, C17orf113, C18orf54, C1QTNF3, C1R, C1orf115, C1orf50, C2CD4C, C2CD5, C3, C5orf58, C6orf141, C8G, C8orf58, CA12, CACFD1, CACNA1F, CACNA2D2, CACNA2D4, CACNB3, CACYBP, CADM2, CALCOCO1, CAMK2B, CAMK2D, CAMKK2, CAMSAP2, CAP1, CAPG, CAPN1, CAPN2, CAPRIN2, CAPS2, CARD10, CARNMT1, CARS1, CASKIN1, CASP4, CASP8, CASTOR2, CAT, CBARP, CBLC, CBLN4, CC2D1A, CCDC102A, CCDC120, CCDC126, CCDC146, CCDC149, CCDC154, CCDC57, CCDC86, CCDC88B, CCDC88C, CCDC91, CCDC92, CCKBR, CCNG1, CCNI2, CCT3, CCT5, CCT6A, CCT7, CD109, CD19, CD24, CD302, CD4, CD55, CD59, CD63, CD81, CD82, CD8B, CDC14A, CDC25C, CDC42EP1, CDC42EP3, CDC42EP4, CDC50B, CDC73, CDCA3, CDCA7L, CDH23, CDH7, CDK2, CDKN1A, CDKN1B, CDKN1C, CDON, CDYL2, CEBPB, CELSR1, CELSR2, CEMIP, CENPN, CEP170, CEP170B, CEP41, CEP83, CERCAM, CERS4, CERS5, CERS6, CETN3, CFAP300, CFAP91, CFDP1, CFLAR, CGA, CGNL1, CHCHD3, CHCHD4, CHD8, CHFR, CHORDC1, CHRNB4, CHST9, CIAO2B, CIC, CIMAP1D, CIP2A, CIROZ, CISD1, CITED2, CKMT1A, CKMT1B, CKS2, CLCN4, CLCN7, CLCNKB, CLDN11, CLDN23, CLDND1, CLEC2D, CLGN, CLIC2, CLIP1, CLN8, CLSTN3, CLUL1, CMC2, CMTM8, CNIH1, CNN3, CNNM1, CNOT2, CNOT3, CNPY2, CNTN5, COA4, COCH, COG6, COL11A2, COL13A1, COL18A1, COL26A1, COL28A1, COL6A1, COL8A2, COPS8, COPS9, COPZ1, COPZ2, COX17, COX5B, COX7A2, COX7C, COX8A, COXFA4, CP, CPD, CPE, CPN1, CPNE2, CPNE8, CPOX, CPQ, CPS1, CPSF2, CPSF6, CREB3, CREG1, CRIP2, CRISPLD2, CROT, CRTC1, CRTC3, CRYBG1, CRYM, CS, CSAD, CSE1L, CSMD3, CSPP1, CSRNP2, CSRP2, CST3, CSTF3, CTDSP2, CTIF, CTNNA2, CTNND2, CTPS1, CTSF, CUEDC1, CUL7, CX3CL1, CXCL13, CXXC4, CXXC5, CYB561D2, CYCS, CYP2D6, CYP39A1, CYP4X1, CYP51A1, CYTH2, DAAM2, DAB1, DAB2IP, DAPK1, DAPK2, DARS2, DAZAP2, DCAF13, DCAF4L1, DCAF5, DCHS1, DCHS2, DCLK2, DCP1B, DCPS, DCTN2, DDA1, DDR2, DDX10, DDX21, DDX23, DDX3Y, DDX50, DDX51, DDX60L, DEFB132, DENND5B, DEPDC5, DERA, DFFA, DGAT2, DGCR2, DGKG, DHRSX, DHTKD1, DHX33, DHX58, DIO2, DIP2C, DIXDC1, DKK1, DLG3, DLG4, DLL1, DLX3, DMAC1, DMRTA1, DMTN, DNAAF9, DNAH1, DNAH2, DNHD1, DNPEP, DOCK4, DOCK6, DOK1, DOK6, DOP1B, DPPA5, DPY19L2, DPYSL2, DRC12, DRC7, DSCAM, DTD1, DTWD2, DTX1, DTX3, DUOX1, DUOXA1, DUSP1, DUSP2, DUSP26, DYNLL2, DYNLT2, DYNLT3, EBF4, ECHDC2, ECHDC3, EDIL3, EDRF1, EEF1AKMT2, EEF1AKMT3, EEF1AKMT4, EEF2KMT, EFHC2, EFHD1, EFNA3, EFS, EGLN3, EGR3, EHBP1L1, EHMT2, EID3, EIF2B1, EIF2S1, EIF2S2, EIF3J, EIF4B, EIF4E3, EIF4EBP1, EIF5B, ELAPOR1, ELF4, ELK3, ELMO1, ELN, ELOC, ELOVL1, ELOVL4, ELP1, EMC2, EMC7, EMID1, EML1, EML3, EMP1, ENO1, ENOPH1, ENPEP, ENPP5, ENTPD6, ENTPD8, EP400, EPDR1, EPHB6, EPHX2, EPHX4, EPN1, EPS8, ERBB3, ERLIN1, ERO1B, ESAM, ESF1, ESPL1, ETNK1, ETV4, EVA1C, EVC, EVL, EVX1, EXD3, EXOC2, EXOC3, EXOC3L1, EXOC7, F8, FA2H, FAAH2, FABP5, FAF2, FAHD2B, FAIM2, FAM110C, FAM114A1, FAM117A, FAM135B, FAM162A, FAM171A2, FAM221A, FAM222A, FAM234B, FAM90A1, FARSA, FARSB, FASTKD1, FASTKD4, FAT3, FBLIM1, FBLN1, FBLN5, FBLN7, FBRSL1, FBXL15, FBXL16, FBXO21, FBXO22, FBXW4, FBXW8, FCGRT, FERMT3, FFAR2, FGD1, FHOD3, FJX1, FKBP15, FKBP1A, FKBP9, FKRP, FLG, FLNC, FLVCR2, FMNL1, FMNL3, FMO5, FMOD, FN1, FNDC4, FNDC5, FOS, FOSB, FOXB2, FOXD4L5, FOXJ2, FOXL2, FOXL2NB, FOXM1, FOXO4, FOXRED1, FRK, FRMPD3, FRRS1L, FSTL1, FUT2, FXYD5, FYB2, FZD2, GAB1, GABBR1, GABRG3, GABRQ, GAL3ST1, GALK1, GALNT16, GALNT18, GALNT6, GALNT8, GALNTL6, GAN, GANAB, GAR1, GART, GAS2L1, GATA3, GATC, GBGT1, GC, GCN1, GCNT1, GCNT2, GDF15, GDPD5, GFOD1, GGT7, GHITM, GJA1, GJB1, GLIS2, GLIS3, GLOD5, GLRX, GLRX2, GLRX3, GLS, GLTP, GLTPD2, GLUL, GMPR, GNAI1, GNAI3, GNB3, GNL2, GNL3, GNS, GOLGA8A, GOLM2, GON7, GOT1, GPAT3, GPC1, GPNMB, GPR156, GPR161, GPR162, GPR180, GPRASP2, GPRC5C, GPRIN2, GPSM1, GPT, GPX1, GPX7, GRAMD1C, GRID2, GRID2IP, GRIK4, GRM8, GSAP, GSDME, GSPT1, GSTA2, GSTM2, GSTM4, GTF2A1, GTF2A2, GTF2E2, GTF2H3, GTF2IRD1, GTF2IRD2, GTF2IRD2B, GTF3A, GTPBP4, GXYLT1, H6PD, HABP2, HAUS4, HAX1, HBS1L, HCFC1, HDAC2, HDAC7, HDDC3, HDHD5, HEATR1, HEATR3, HEBP1, HEBP2, HECA, HECTD2, HES1, HES7, HEXIM2, HFE, HHAT, HHIPL1, HIBADH, HIF1A, HIGD1A, HIP1R, HK2, HLA-A, HLA-DPB1, HLA-E, HLA-F, HMBS, HMGA1, HMGCR, HMGCS2, HMGN3, HMMR, HMOX2, HNF4A, HNMT, HNRNPA1, HNRNPA1L3, HOGA1, HOMER1, HOOK1, HOOK3, HOXA13, HOXB3, HOXB4, HOXB7, HOXC11, HPS3, HR, HSD17B14, HSPA13, HSPA4L, HSPA6, HSPB6, HSPD1, HSPE1, HTR2C, HTR3A, HTRA4, HYAL3, IARS1, ICA1, ICAM5, ICE2, IDH2, IDH3A, IDUA, IER3, IFI44, IFI44L, IFIT2, IFIT5, IFITM2, IFNGR1, IFRD1, IFT140, IFT20, IFT22, IFT27, IFT57, IGDCC4, IGSF3, IKZF4, IL17RB, IL17REL, IL18R1, IL1R1, IL1R2, IL22RA1, IL27RA, INCA1, ING4, INPP5J, INTS1, INTS6, IPO7, IQCN, IQGAP2, IQSEC1, IQSEC3, IRF7, IRS1, IRS2, IRX3, IRX6, ISL1, ISYNA1, ITFG2, ITGA2B, ITGA7, ITGA9, ITGB4, ITGB8, ITGBL1, ITM2C, ITPA, ITPKA, ITPKB, JAKMIP2, JAZF1, JCAD, JPH3, KALRN, KANK2, KATNIP, KAZN, KBTBD11, KCNC4, KCND3, KCNE4, KCNH3, KCNIP3, KCNJ8, KCNK2, KCNMB4, KCNQ1, KCNQ4, KCNS3, KCNT2, KCTD10, KCTD18, KCTD20, KDM2B, KDM3B, KDM5A, KDM7A, KHNYN, KIAA0319L, KIAA1217, KIF12, KIF13B, KIF16B, KIF1A, KIF21A, KIF21B, KIF5B, KIF7, KIFAP3, KIFC3, KIRREL1, KIT, KIZ, KLB, KLC4, KLHDC7A, KLHL15, KLHL26, KLK1, KLK15, KMT2D, KMT5A, KPNA3, KREMEN1, KREMEN2, KRR1, KYAT1, LAD1, LAMB1, LAMC1, LAMP1, LAMP3, LAMTOR4, LANCL2, LARGE1, LARS1, LAT2, LCK, LDHA, LDHD, LEMD2, LEPROTL1, LETM1, LETMD1, LGALS1, LGALS3BP, LGI2, LIG3, LIMA1, LIMK2, LIN7A, LINGO1, LLGL1, LMAN1L, LMBR1L, LMF1, LMLN, LMO3, LMTK1, LNPEP, LNX1, LOX, LOXL1, LPAR1, LPAR2, LPAR5, LPCAT2, LPCAT3, LPIN1, LPIN2, LPL, LRATD1, LRCH4, LRCOL1, LRFN4, LRP1, LRP2, LRP6, LRRC23, LRRC34, LRRC43, LRRC4B, LRRC56, LRRC69, LRRC8B, LRRIQ1, LRRK2, LRRN1, LSG1, LSM10, LSM4, LTA4H, LTBP3, LTBR, LTN1, LTV1, LUM, LXN, LY6E, LYAR, LYPD6B, LYPD8, LYRM1, LYRM7, LYSMD2, LZTS3, MAGEA1, MAGEA12, MAGEA6, MAGED1, MAGED2, MAGOHB, MAJIN, MAK16, MAMDC4, MAMLD1, MAMSTR, MAN2A1, MAN2B1, MAN2B2, MANEAL, MAP1B, MAP3K14, MAP3K5, MAP4K4, MAP6, MAPK11, MAPK12, MAPK13, MAPK6, MAPK9, MAPRE1, MARCHF9, MARCKSL1, MASP1, MAST4, MBD6, MBOAT1, MBP, MCRIP1, MCRS1, MDGA1, MDH1B, ME3, MEAF6, MECOM, MED1, MED12, MED13L, MED31, MEGF6, METTL25, MFN1, MFSD12, MFSD6L, MGLL, MGMT, MIA2, MICOS13, MIMS1, MIMS2, MINAR1, MINDY1, MIPOL1, MLF2, MLLT11, MLPH, MLXIPL, MMAB, MMGT1, MMP14, MMP15, MMP17, MOB4, MON2, MORN3, MOSPD3, MPDZ, MPHOSPH6, MPHOSPH8, MPLKIP, MPP1, MPST, MPV17, MPV17L, MPV17L2, MROH1, MROH2A, MRPL12, MRPL15, MRPL24, MRPL32, MRPL33, MRPL35, MRPL41, MRPL42, MRPL47, MRPL49, MRPS12, MRPS21, MRPS23, MRPS31, MRPS5, MRPS6, MRPS7, MRS2, MRTO4, MSN, MT1H, MTARC2, MTCL1, MTDH, MTERF2, MTHFD1L, MTHFD2, MTMR6, MTPAP, MTRFR, MTSS1, MTURN, MUC6, MXD4, MXRA7, MYBL1, MYC, MYCN, MYH15, MYL12A, MYLIP, MYLK, MYNN, MYO15B, MYO1B, MYO9A, MYRF, N4BP2L1, N4BP3, NAA15, NAA38, NACA, NALF1, NALF2, NAP1L4, NAPA, NAT10, NAT14, NATD1, NBEA, NBPF11, NCAPD2, NCOA2, NCOA4, NCOR2, NCR3LG1, NDC1, NDFIP1, NDFIP2, NDRG2, NDUFA1, NDUFA2, NDUFAF4, NDUFAF8, NDUFB2, NDUFB3, NDUFB5, NDUFB7, NDUFS5, NECTIN2, NEFH, NEGR1, NEK1, NELL2, NEXMIF, NFATC1, NFE2L2, NFIB, NFIX, NFKB2, NFYA, NHSL3, NID1, NIN, NINL, NIP7, NIPA2, NME1, NMI, NMNAT1, NNMT, NOC2L, NOC3L, NOC4L, NOL11, NOL3, NOL4L, NOLC1, NOM1, NOP10, NOP16, NOP56, NOTCH3, NPC1, NPIPB15, NPM3, NPR1, NPTXR, NPY, NR1H3, NR1H4, NR1I3, NR2F2, NR4A3, NR5A2, NRCAM, NRIP2, NRXN2, NSG1, NSUN2, NSUN7, NT5C, NTM, NTN4, NUAK1, NUAK2, NUDCD1, NUDT17, NUDT3, NUDT4, NUP155, NUP160, NUP58, NUP98, NXPH2, NYNRIN, OAS3, OBSCN, OBSL1, OCIAD2, ODAD2, ODC1, OMA1, OPA3, OPRL1, ORAI1, ORAI2, ORC2, ORC3, ORMDL3, OS9, OSBP2, OSMR, OSTF1, OSTM1, OTOG, OTUD1, OTUD6B, OXSR1, P2RX4, P2RX5, P2RX6, P2RX7, P2RY8, P3H3, P4HA1, PACC1, PACS1, PACSIN2, PAG1, PAK2, PALD1, PALM, PALM3, PAN2, PANX1, PANX2, PAPSS1, PARD6G, PARP12, PARP3, PARP8, PATZ1, PAX2, PBLD, PBX1, PBX2, PBX4, PBXIP1, PCBP2, PCCA, PCDH10, PCDH19, PCDHA10, PCDHB10, PCDHB11, PCDHB12, PCDHB14, PCDHB15, PCDHB2, PCDHB3, PCDHB4, PCDHB6, PCDHB8, PCDHB9, PCDHGC3, PCED1B, PCIF1, PCMTD2, PCOLCE, PCSK6, PCSK9, PDCD11, PDCD2L, PDCD4, PDCD5, PDE3B, PDE6B, PDE6D, PDGFC, PDLIM7, PDZK1IP1, PEAR1, PEBP1, PEPD, PEX11G, PEX5, PEX5L, PFDN2, PFDN4, PFDN5, PFKFB3, PFKFB4, PFN1, PGAM1, PGC, PGK1, PGRMC1, PHC1, PHETA1, PHF10, PHF11, PHF13, PHF19, PHKA1, PHKA2, PHLDB1, PHLPP1, PI15, PI4KA, PIAS3, PIGU, PIGV, PIGZ, PIK3CD, PIK3R5, PIM3, PIN1, PINX1, PIP4K2C, PIR, PITPNB, PITPNC1, PITPNM2, PITPNM3, PJA1, PJVK, PKHD1, PKP2, PLA2G3, PLA2G4C, PLA2G6, PLAG1, PLBD2, PLCD1, PLCD4, PLD2, PLEK2, PLEKHA2, PLEKHA5, PLEKHB2, PLEKHF2, PLEKHG5, PLEKHG6, PLEKHH1, PLIN2, PLK3, PLK5, PLLP, PLPP4, PLPPR3, PLSCR1, PLSCR4, PLTP, PLXNB1, PLXNC1, PLXND1, PML, PMM1, PMP22, PNKP, PNMA5, PNMA8A, PNMT, PNO1, PNP, PNPLA6, PNPLA7, PNPT1, POC1B, POGLUT2, POLE, POLR3C, POLR3G, POMK, POMP, POU3F3, POU6F1, POU6F2, PPAT, PPDPF, PPHLN1, PPIL4, PPP1CB, PPP1CC, PPP1R14A, PPP1R14B, PPP1R1A, PPP2R2A, PPP2R3C, PPP3R1, PRAC1, PRAG1, PRAME, PRB3, PRDM15, PRDX3, PRDX5, PREX2, PRKAB1, PRKAR2A, PRKCG, PRKD1, PRKD2, PRKN, PROC, PRODH, PRORP, PRPF40B, PRPS1, PRR12, PRR5L, PRR7, PRRC2C, PRRX2, PRSS16, PRTFDC1, PRUNE2, PRXL2B, PSD4, PSMA7, PSMD9, PTCD2, PTCD3, PTDSS1, PTGER1, PTGS2, PTH2, PTK7, PTMS, PTPN20, PTPN23, PTPN6, PTPRB, PTPRF, PTPRN2, PTPRS, PXN, PYCARD, R3HDM2, RAB11FIP1, RAB21, RAB25, RAB3B, RAB3IP, RAB40B, RAB5B, RAB9B, RABGAP1, RAC2, RAD9A, RAD9B, RALYL, RAMP2, RANGAP1, RAP1A, RAP1B, RAP1GAP, RARG, RASGRP2, RASIP1, RAVER1, RBM11, RBM12B, RBM19, RBM39, RBM43, RBMS2, RBP7, RC3H2, RCAN2, RCBTB2, RDH5, RDM1, RDX, REEP1, REPS1, REPS2, REV1, REX1BD, REXO2, REXO4, RFC5, RFK, RFLNA, RFLNB, RFT1, RGPD2, RGS1, RGS10, RGS11, RGS19, RGS2, RGS5, RHBDD2, RHBDL2, RHNO1, RHOBTB3, RHOU, RHPN2, RILPL2, RIMKLA, RIMKLB, RIN2, RIN3, RINL, RIOK1, RIPOR1, RIPPLY3, RLIG1, RLN2, RNF10, RNF152, RNF157, RNF183, RNF217, RNF32, RNF41, RNGTT, RNLS, RO60, ROMO1, RPF2, RPH3AL, RPL41, RPL6, RPP25L, RPS19BP1, RPS27L, RRN3, RRP15, RRP1B, RRP9, RRS1, RSRC2, RTL5, RTL6, RTN1, RUMY2, RUMY3, RUNX2, RUSC2, RUVBL1, RXRA, RYR1, RYR2, S100A16, S100P, SALL2, SAMD14, SAPCD2, SARDH, SATB1, SATB2, SCAF11, SCAP, SCARB1, SCD5, SCGB1D2, SCN4B, SCNN1A, SCO1, SCOC, SCP2, SCUBE2, SCYL2, SDAD1, SDC3, SEC11A, SEC16A, SEC31A, SEL1L3, SELENBP1, SELENOI, SELENOM, SELENOP, SEMA3D, SEMA4A, SEMA4G, SEMA6A, SENP1, SEPTIN10, SEPTIN3, SEPTIN5, SEPTIN6, SEPTIN8, SERBP1, SERINC5, SERPINB6, SERPINB9, SESN1, SETD1B, SETD3, SETDB2, SEZ6L2, SFRP1, SFSWAP, SFXN1, SGK1, SGMS2, SGPP1, SGSH, SH2B1, SH2B3, SH3BGRL, SH3BGRL2, SH3PXD2A, SH3RF1, SH3TC1, SHANK2, SHC2, SHD, SHF, SHROOM3, SIGLEC10, SIGMAR1, SIK1, SIK3, SIKE1, SIM2, SIPA1L3, SIX3, SKAP1, SLAIN1, SLC11A2, SLC12A2, SLC12A7, SLC12A8, SLC15A1, SLC16A1, SLC16A2, SLC16A9, SLC17A3, SLC22A11, SLC22A17, SLC25A1, SLC25A16, SLC25A27, SLC25A3, SLC25A34, SLC25A37, SLC25A39, SLC25A4, SLC26A1, SLC27A5, SLC29A3, SLC2A1, SLC2A12, SLC30A4, SLC35F2, SLC35F3, SLC37A2, SLC39A10, SLC39A11, SLC40A1, SLC41A2, SLC43A1, SLC43A3, SLC44A2, SLC44A3, SLC44A4, SLC44A5, SLC47A1, SLC47A2, SLC48A1, SLC50A1, SLC51A, SLC5A3, SLC5A8, SLC60A2, SLC68A1, SLC6A11, SLC6A17, SLC6A19, SLC6A3, SLC7A5, SLC8B1, SLC9A7, SLC9A9, SLITRK5, SMAGP, SMARCA2, SMARCA5, SMARCC2, SMARCD1, SMARCD3, SMIM10L1, SMIM10L2A, SMIM28, SMIM3, SMO, SMOX, SMPD1, SMPDL3A, SNAPC1, SNRPD1, SNRPG, SNX30, SNX33, SOCS3, SORBS3, SORD, SORL1, SOWAHA, SOWAHC, SOX13, SOX18, SOX21, SP5, SPAG17, SPAG9, SPART, SPATA2L, SPATA33, SPATA6, SPATA7, SPATC1, SPATS2, SPIDR, SPINK1, SPINK5, SPMIP5, SPPL3, SPR, SPTBN5, SPTLC3, SQOR, SRCAP, SRM, SRP14, SRPK1, SRRM4, SSPN, SSTR1, ST18, ST3GAL4, ST3GAL5, ST8SIA1, STAP2, STARD3NL, STAT2, STAT3, STAT5A, STAT6, STC2, STIP1, STK17A, STK3, STX3, STYK1, SUGT1, SULF1, SUOX, SUPT5H, SUSD1, SUSD4, SUV39H2, SVOPL, SYCP3, SYNGAP1, SYNGR1, SYNJ2, SYT14, SYTL5, TACC1, TACSTD2, TADA2B, TAF12, TAFA2, TAGLN2, TAOK1, TAOK3, TAPBP, TBC1D13, TBC1D15, TBC1D17, TBCA, TBCE, TBPL1, TBX3, TCEA2, TCEA3, TCEAL1, TCF3, TCHP, TCTN1, TCTN2, TDRD5, TDRP, TEAD1, TEAD3, TEC, TEDC1, TENM1, TENM4, TENT4B, TESK1, TESK2, TFAP2C, TFDP2, TFE3, TFF3, TFG, TFRC, TGFA, TGFB1, TGFB1I1, TGM2, THNSL2, THOC2, THRA, THRB, TIAL1, TIMELESS, TIMM17A, TIMM21, TIMM23B, TIMM44, TIMM50, TIMM8B, TIMP3, TINAGL1, TIPE3, TIPRL, TK1, TLCD1, TLE2, TLE3, TLE5, TLR3, TM2D2, TM4SF1, TM4SF18, TM4SF4, TMA16, TMA7, TMBIM4, TMBIM6, TMC6, TMC8, TMED3, TMEM120B, TMEM131L, TMEM140, TMEM141, TMEM150C, TMEM178B, TMEM205, TMEM220, TMEM222, TMEM248, TMEM254, TMEM256, TMEM263, TMEM33, TMEM37, TMEM43, TMEM44, TMEM51, TMEM59, TMEM65, TMEM86A, TMEM87A, TMEM8B, TMEM94, TMEM98, TMPPE, TMT1A, TMT1B, TMUB1, TMX1, TMX2, TNFRSF14, TNFRSF1A, TNFSF12, TNNI1, TNS1, TNS2, TNS3, TOLLIP, TOM1L1, TOM1L2, TOMM34, TOP1, TOR1AIP1, TOX3, TP73, TPM2, TPT1, TRABD2B, TRHDE, TRIB3, TRIL, TRIM21, TRIM24, TRIM25, TRIM26, TRIM38, TRIM45, TRIM49, TRIM49C, TRIM56, TRIM7, TRIOBP, TRIP6, TRMT10C, TRMT112, TRMT61A, TROAP, TRPV3, TSC2, TSC22D4, TSEN2, TSHZ1, TSHZ3, TSPAN1, TSPAN14, TSPAN8, TSPAN9, TSPO, TSPYL4, TST, TTC28, TTC34, TTC5, TTC6, TTC7B, TTF2, TTN, TTR, TUB, TUBA1B, TUBA3D, TUBB4A, TUBB8, TUBB8B, TULP3, TUSC1, TWF1, TWSG1, TXN, TXNDC17, TXNIP, TYK2, TYW1, UBA6, UBAC2, UBAP1, UBC, UBE2D3, UBE2G2, UBE2H, UBE2S, UBE2V2, UBE3C, UBL3, UBQLN4, UBR1, UBTF, UCHL5, UCK2, UGDH, UGT2B15, UGT3A1, UHRF1, UHRF2, ULBP2, ULK1, ULK4, UMPS, UNC13D, UNC93B1, UNK, UNKL, UPK3A, UQCC2, UQCR11, UQCRH, URB2, USP21, USP30, USP31, USP43, USP5, UTP14A, UTP25, UTP3, UTP4, UTRN, VAMP1, VANGL2, VASH1, VDAC1, VDR, VKORC1L1, VMA21, VMP1, VPS13A, VPS16, VPS29, VPS37B, VSIG10, VWA1, WARS2, WASHC2C, WASHC4, WASL, WBP11, WDR12, WDR36, WDR4, WDR43, WDR74, WDR75, WDR77, WDR89, WDTC1, WIF1, WNK2, WNT3, WNT3A, WNT7B, WWC1, XAGE5, XCL1, XPO1, XPO5, XPO6, XPO7, YAF2, YBX1, YBX3, YEATS2, YIF1B, YLPM1, YPEL3, YRDC, YWHAG, ZBED1, ZBTB10, ZBTB25, ZBTB37, ZBTB4, ZBTB47, ZBTB8B, ZC3H7B, ZCCHC8, ZDHHC16, ZER1, ZFAND3, ZFP36L1, ZFP36L2, ZFP69, ZFX, ZIC1, ZIC2, ZIC4, ZIC5, ZIK1, ZMYM3, ZMYND15, ZNF10, ZNF112, ZNF121, ZNF140, ZNF180, ZNF185, ZNF189, ZNF219, ZNF229, ZNF25, ZNF251, ZNF26, ZNF266, ZNF268, ZNF275, ZNF302, ZNF319, ZNF329, ZNF331, ZNF33A, ZNF345, ZNF347, ZNF358, ZNF384, ZNF385B, ZNF391, ZNF395, ZNF396, ZNF415, ZNF418, ZNF426, ZNF432, ZNF44, ZNF440, ZNF467, ZNF506, ZNF513, ZNF517, ZNF528, ZNF550, ZNF563, ZNF589, ZNF605, ZNF606, ZNF614, ZNF615, ZNF618, ZNF629, ZNF641, ZNF648, ZNF664, ZNF667, ZNF676, ZNF677, ZNF679, ZNF680, ZNF687, ZNF736, ZNF737, ZNF740, ZNF75A, ZNF772, ZNF773, ZNF774, ZNF789, ZNF792, ZNF799, ZNF804A, ZNF823, ZNF83, ZNF836, ZNF84, ZNF844, ZNF850, ZNF853, ZNF880, ZNF888, ZNF93, ZNF98, ZSCAN10, ZSCAN12, ZSCAN18, ZSWIM5, ZSWIM8
